Paper: PMC7564939
Source: Rummagene, which extracts columns of genes from supplementary tables. Genes are given as human symbols even where the study used another organism, and not in the table's order.

Column: proteomes-08-00026.nxml--Gene
Caption: or metastatic CRC patients compared to those of the healthy controls were shown in **Table 2**  List of 20 WGA-enriched plasma proteins with a 1.5-fold change cutoff in differential expression at p-value less than 0.05 in non-metastatic or metastatic CRC patients compared to those of the healthy controlsp-ValueHPC9LRG1ORM1HBBC2AMBPGCC5C4AIGHG4IGHG3A2MAGTTFAFMIGFALSFN1SERPINF2ALB
Genes (18): A2M TF ORM1 AFM SERPINF2 C9 FN1 HBB IGFALS AGT C2 C5 GC LRG1 ALB AMBP C4A HP
